Paper: PMC12673780
Source: Rummagene, which extracts columns of genes from supplementary tables. Genes are given as human symbols even where the study used another organism, and not in the table's order.

Column: 12935_2025_Article_4078.nxml-Table_2-Target_gene
Genes (5): RUNX3, STAT4, MAPK1, STAT1, TYROBP

Column: 12935_2025_Article_4078.nxml-Table_3-Target_gene
Genes (12): SHMT1, CX3CL1, RUNX3, AXIN2, CX3CR1, HMBOX1, STAT3, TYROBP, KLRK1, TLR7, CD274, MAPK1
